Paper: PMC7461316
Source: Rummagene, which extracts columns of genes from supplementary tables. Genes are given as human symbols even where the study used another organism, and not in the table's order.

Column: 13071_2020_Article_4312.nxml--Target_mRNA
Caption: HCT-8 cells were washed three times with phosphate buffered saline (PBS) before adding **1**  Primer sequences used in qPCRForwardTLR1TLR2TLR3TLR4TLR5TLR6TLR7TLR8TLR9TLR10GAPDHU6β-actin
Genes (11): TLR4, TLR9, TLR10, TLR2, TLR8, TLR3, TLR5, TLR1, TLR7, TLR6, GAPDH
